Paper: PMC12384822
Gene lists read by software from the paper's tables and supplementary files (Rummagene). Names were converted to human gene symbols, whatever the organism studied; row order is not kept.

Column: medi-104-e42653-s001.xlsx-Sheet18-Unnamed_2
Genes (209): ABCC5 ACP2 ADCY9 ADTRP AFG2B AGAP6 AGPAT4 AKIP1 ALDOC ANKDD1A ANKRD36B ANXA5 AP3B1 AP4E1 ARHGAP33 ARHGAP9 ATP13A1 ATP5MC1 ATP6V1E2 B3GALT4 BEGAIN BMAL1 BRD3 BRI3BP C1QTNF4 CARD16 CCDC134 CCDC163 CCDC32 CCN2 CCNT2 CCT8 CD3D CDK10 CEP19 CFAP251 CLEC5A COLGALT2 COX6B1 CPNE3 CRYZ CTSG CUTA CYB5R3 CYP2D6 DARS1 DDT DDTL DENND1A DHX36 ELAPOR1 ELL EP300 EPAS1 EVA1C FAM120A FAXDC2 FBN2 FCGBP FCRL3 FCRL5 FHL3 FKBP1A FNBP4 FRMD4B GAA GAB2 GATAD2A GATM GGCX GID4 GNLY GSDME GSTM4 GSTT1 GSTT2 GSTT2B HAPLN4 HES6 HLA-DOA HLA-DQA1 HLA-DRB1 HSF2 IFT38 IGFLR1 IL1RAP INPP5B ISCA2 ISCU IVD KCTD10 KHNYN KLHL27 KNSTRN LAMA5 LIMK2 LPAR2 LTN1 LYAR MAP3K7CL MAP6D1 MAP7D1 MAST2 MAU2 MCM6 MEI1 MERTK MICA MIF MLKL MMAB MRPL52 MUTYH NAPRT NARS2 NCOA4 NECAB2 NPC2 NR1H3 NRDE2 NSFL1C NSG1 NT5C3A NUDT18 OGFRL1 OSBPL1A OSBPL2 OSGIN1 PAFAH1B1 PARL PCBP2 PCCB PHIP PIK3IP1 PISD POLR3A PRDX6 PSMB3 PSMB9 PSRC1 PTBP2 RABGAP1L RFWD3 RMDN1 RNF181 RNF4 RNPEP RPA1 RRP7A SAMD14 SELL SF3A3 SGK1 SHMT1 SIRPG SLC75A1 SMAD5 SMC6 SMDT1 SNU13 SOCS2 SP1 SPI1 SPPL2A SREBF1 SSBP1 SSBP4 SSH3 TAS2R4 TAS2R5 TEF TES TFIP11 TIGD5 TMED4 TMEM25 TMEM69 TMEM97 TMEM9B TOM1L2 TPST2 TRAPPC2L TRIM66 TRPC4AP TSEN15 TSHZ3 TUBA1C U2AF1L4 UBA52 UBE2Z UBE3B UROD USP3 USP35 USP39 VAMP5 VAMP8 VAPA WARS1 WWP1 XPNPEP1 XRCC1 YWHAH ZBTB48 ZDHHC19 ZFYVE19 ZNF454 ZNF626 ZSCAN32

Column: medi-104-e42653-s001.xlsx-Sheet19-Unnamed_2
Genes (143): ABCA7 ADGRE3 ADK ALG11 ARHGAP22 ARSB ASCC2 ATF7IP2 ATP13A1 ATP23 ATP5MC1 ATP6V1E2 ATP7B ATRAID BICD2 BIVM BLK BTN2A1 BTN3A2 BUD23 CCR6 CDA CDH2 CDH23 CDK10 CEP250 CKAP2 CLDN23 CNN2 CPNE1 CRIPT CRNKL1 DCK DDOST DDX11 DDX59 DNAAF3 DOCK7 DOK2 DPM2 DTX2 EEF1AKMT3 EEIG1 ERGIC3 FAM167A FDFT1 FGD3 FIS1 FLOT1 GATAD2A GFRA2 GPN1 GPX4 H1-2 H2BC5 H4C3 HAVCR2 HFE HLA-A HLA-C HLA-DQA1 HLA-DRB1 HLA-E HSPBAP1 ICAM4 IER3 IMPA1 KCTD4 KLF9 KRTCAP3 KTN1 LPAR1 LPL LRR1 LYZ MAU2 MORN3 MPC1 MRPL53 MSR1 MSRA NECTIN2 NEDD9 NEIL2 NFIB NRBF2 NRBP1 NUDT18 ORAI1 PCSK7 PHLPP2 PHOSPHO2 PIGF PINK1 PIP5KL1 POMZP3 PON2 PPDPF PRKCB PSMB9 RBM39 RNASET2 RPL36AL RPS6KA2 SCAND1 SCML4 SHMT1 SIDT2 SLC39A8 SLC5A6 SND1 SNX17 SNX5 SOCS5 SPIRE1 ST6GALNAC4 STAT6 TAGLN TCP11L2 TEPSIN TMED1 TMEM259 TMEM51 TNNT1 TOP3A TPGS2 TPM1 TPM2 TRAPPC2L TRIB3 TRIM26 TRIM38 TRPC4AP TXN UBE2Z UQCC1 USP1 WDR11 WDR18 YEATS4 ZFP57 ZKSCAN4 ZSCAN16

Column: medi-104-e42653-s001.xlsx-Sheet20-Unnamed_2
Genes (386): ABCB4 ABO ACAP1 ACHE ACOX1 ACVR2A ADAM15 ADAM17 ADM AKAP13 ALDH2 ALDOC AMT ANAPC13 ANKRD50 ANXA11 ANXA4 APEH ARAP3 ARHGAP42 ARL17B ARL3 ARLN ARMH1 ARNT AS3MT ASCC2 ATP5MC1 B3GNT8 B4GALT5 B9D2 BANF1 BAZ2B BCKDHA BECN1 BLTP3A BMAL1 BMPR2 BORCS7 C12orf43 CABIN1 CALCOCO2 CAMKK2 CARM1 CARS2 CBS CCDC167 CCNL1 CD302 CDC42SE1 CDV3 CENPW CEP63 CFAP161 CFDP1 CHN1 CKM CLIC4 CNPY2 CNPY4 COG5 CPNE1 CRIPT CRISPLD2 CRYZ CSE1L CTSH CTSK CTSS CTSW CTSZ CYBRD1 DAP3 DCAF16 DCPS DENND3 DHRS13 DHX34 DHX36 DHX38 DHX58 DIXDC1 DMWD DNTTIP1 DSTN DUSP3 EIF2B2 EIF5A EIF6 ELAPOR1 EPHB1 EPHB4 ERAL1 ERP29 ETV4 F2RL1 F5 FAAH FAAP20 FAIM FAM117B FAM228A FAM228B FAR1 FBF1 FBXO46 FCHO1 FDX1 FHL3 FKRP FURIN GAL3ST4 GALK1 GID4 GIGYF2 GIT1 GNAI3 GNGT2 GNLY GOSR2 GSTM1 GSTM4 GSTO1 GSTT1 GXYLT1 HBP1 HCAR3 HELLS HFE HHEX HLA-A HLA-C HLA-DRB1 HNRNPUL1 HOXB2 HOXC4 HP HYAL3 IAH1 ICA1L IGFBP7 IL6R ILRUN IMPA1 INAFM1 ING1 INKA1 INPP5B INTS8 IP6K2 IPO7 IREB2 ITGB1BP1 ITGB5 JMJD6 JUN KHK KLF12 KLHDC10 KLRC1 KLRC2 LAMC1 LAMTOR4 LIPA LPL LRRC25 LRRC37A LRRC37A2 LTN1 LY75 LYRM4 MAD1L1 MAL MAP1LC3A MAP3K11 MAP3K7CL MAPKAPK5 MAT2A MBNL1 MEAF6 MED22 MFGE8 MINDY1 MLH3 MRAS MRPL48 MRPS21 MRPS6 MSL2 MTAP MTFP1 MTMR3 MXRA7 N4BP2L2 NAGLU NAXD NBEAL1 NCKIPSD NDST2 NDUFA12 NICN1 NKAPD1 NOA1 NOC3L NPTX1 NSUN4 NT5C2 NUP43 NUP88 OASL OGFRL1 OR2W3 OSBPL8 P2RX1 P2RX4 P2RX7 P4HTM PAFAH1B1 PAFAH2 PCCB PCGF6 PCNX3 PDGFD PDLIM5 PDS5B PDZD8 PEMT PHACTR1 PHF11 PHOSPHO1 PIK3R1 PILRB PISD PLAU PLD1 PLEKHA1 PLIN2 PLSCR3 PLTP POC1B PPHLN1 PRICKLE1 PRKD2 PSRC1 PTBP3 PTGR3 PTPN11 PVRIG R3HCC1L RABEP1 RAP1GAP RBM39 RBM6 RBMS1 RBMS2 RFT1 RHOT1 RNASEH2C RNF181 RPH3A RPL10A RPL13 RPS26 RPUSD4 RRBP1 RUVBL1 SAYSD1 SCAND1 SCAPER SCIMP SELENOM SEMA4A SEMA5A SETDB2 SF3A1 SF3A3 SFXN2 SH3PXD2A SHMT1 SLC22A4 SLC22A5 SLC39A1 SLC44A2 SLC45A4 SLC68A1 SLK SMC6 SNIP1 SNRNP27 SNRPC SNRPD2 SNX16 SOCS5 SPG7 SPI1 SPRYD4 SREBF1 SRPRB SRR SSH2 ST6GALNAC1 STAT2 STAT3 STAT6 STMN1 STN1 SURF1 SURF6 SUSD1 SVBP SWAP70 SYPL2 SYT11 TAF1A TAGLN2 TBXAS1 TCF21 TDRD10 TDRKH TENT5C THBS3 THEM4 THOC5 TIMM29 TKT TMEM106B TMEM116 TMEM41B TMEM91 TMEM97 TNNC2 TNS1 TOM1L2 TP53I3 TP53INP1 TPP2 TRAPPC14 TREML4 TRIM4 TRIM47 TRIM5 TRIM65 TRIP6 TRPC4AP TSC22D4 TSEN15 TSPAN14 TSPAN3 UBA52 UBA7 UBE2Z UBQLNL UBXN2A UCP2 UFSP1 UNC45A UPB1 UQCC1 USP10 USP39 USP4 USP48 USP53 UTP11 VAMP5 VAMP8 VASP VCL WBP2 WDR6 WFDC3 WIPF1 WLS XBP1 YAF2 YRDC ZBTB7B ZNF143 ZNF329 ZNF514 ZNF544 ZNF589 ZNF626 ZNF696 ZNF761 ZSCAN18
